Paper: PMC5725448
Gene lists read by software from the paper's tables and supplementary files (Rummagene). Names were converted to human gene symbols, whatever the organism studied; row order is not kept.

Column: 41467_2017_2185_MOESM3_ESM.xlsx-Table_S1-Unnamed_3
Caption: advance our understanding of EGFR regulation, we immunoprecipitated endogenous EGFR from whole-cell extracts of A43**1**  Supplementary Data 1
Genes (427): PHGDH, STAT1, FASTKD4, ENO1, RPL11, TUBB, PHB2, CALM1, SNRPA, LCN1, SCGB2A1, SMC4, PRKDC, S100A7, ATR, PIK3CA, APOA1, ALDOA, FGB, ANXA2, EIF2B2, ATP2A3, DYM, S100A11, HLA-B, EZR, GAPDH, MAPK1, S100A8, MMS19, PSMA7, IMPDH1, PSMB6, TUBA1C, IPO4, PRDX1, U2AF2, APOD, PGAM5, HSPA1A, CRKL, LCN15, COL14A1, SEC61A1, LMNB2, HBA1, PTPMT1, AP1G2, TRIM29, VAV3, EEF1D, H2BC13, P4HB, NUP93, AZGP1, UQCRC2, SLC7A5, BPIFA2, SLC25A6, DMKN, RANBP6, MYH1, DPM1, B2M, SDF2, KIF14, CALML3, PSMA5, XPO1, PGK1, HEATR3, TMEM165, PRR4, XPO4, GEMIN4, MUC5B, SDF4, EXOC6B, DSC1, LMNB1, IMPDH2, FLNA, HSPD1, PSMC3, SCGB1D2, SLC25A1, YWHAE, ATP2A2, SCGB1D1, HSPB1, AMY1A, ITGB4, STAT3, RANBP2, HSPA8, YWHAB, LRRC15, PSMD2, TTLL11, RCN2, CKM, KPNB1, DDX41, LMNA, ZG16B, PKP1, CHCHD3, PIGR, OS9, TXN, ACTC1, DNAAF5, NF1, PGD, TCN1, POF1B, PKM, H2AC4, PRDX2, CRNN, U2AF1, ATP1A1, COG2, MYH2, PSMD13, IPO9, SLC25A22, MDH2, SPRR3, EIF4A1, PSMD6, MON2, DOCK1, XRCC6, SLC25A5, IMMT, SMG6, DNAJA2, EEF1A1, CST4, ATXN10, HPR, COG1, ELMO3, LGALS3, TPI1, ATP6V1A, CLU, GBP6, ALDOC, GRB2, TNPO1, EXOC5, UBASH3B, CST3, LYZ, HSPA2, DSG3, ARG1, TUBA1B, CBLC, AP2A1, COG5, EBP, YWHAZ, SMC2, TUBB4B, SSR1, MYL4, COL1A1, EIF2B3, PHB1, LAP3, SCD5, MUC5AC, TMPO, EVPL, EIF2B5, HAL, LGALS9, S100A14, HSP90AA1, LGALS1, GSN, CSTA, CASP14, CTSB, BZW2, AP2M1, CSE1L, PTPN11, TFRC, TECR, ARF1, IPO5, GSTP1, TNFRSF21, DSG1, ERRFI1, PFN1, ACTN4, AP2B1, TIMM23, TKT, MYH7, AIFM1, TAGLN2, SLC25A3, MYBPC2, NME1, AP1S1, PM20D1, TRAPPC3, TUBB6, PPIB, DNAJB12, ARGLU1, PARP1, SLC25A10, CST1, TGM3, ARMCX3, XPO5, COXFA4, PCBP1, RBM25, ERLIN2, ATP8B3, EMD, RPA1, EIF2B1, THADA, ERH, RANBP1, PIP, RUNX1, UBB, PSMA6, H1-3, FABP5, AP1M2, CDK1, BAG2, PIK3CB, GCN1, TNPO3, HSP90AB1, ATP2A1, PCBP2, DNAJA1, NCDN, SMN1, CTSD, LTF, TIMM50, HSD17B12, CSTB, SERPINB4, LGALS8, ACTN3, AP2S1, TUBB2A, CYC1, LGALS7, RAN, OPRPN, CBL, CDC37, UBC, TFCP2, MUC7, COG7, COG4, SOS2, DSG4, TTI1, ATP5F1C, XPOT, SUB1, CRK, PUF60, HADHA, PSMD11, SFN, SLC39A1, FDFT1, PDIA3, HSPA5, TRIM21, PIK3R2, GEMIN2, ADRM1, DAB2IP, CIP2A, VAV2, EPPK1, ELMO2, ENO3, HSPH1, RAB1B, S100A9, GEMIN6, RPL22, EXOC7, PYGM, VIM, MTOR, MT-CO2, RPSA, SMR3A, LUC7L2, SERPINB12, PPL, BPIFB1, FLOT2, PSMC5, SCGB1A1, PSMB2, MIGA2, H4C1, SQOR, CBFB, LACRT, SAAL1, ANXA1, RBPMS, TFEB, RPA3, STAT2, AHNAK, JUP, FBXO6, PPIA, SSR4, LTN1, ATP5F1B, STRAP, FBXO2, PHLDA2, CALU, SLC3A2, XPO6, IVL, CALML5, ACTN2, TNK2, LDHA, C1QBP, COG3, FASN, TUBA4A, PEX19, PPARGC1A, SLC2A1, SERPINB3, XRCC5, SEL1L, PIK3R1, S100A16, PSMC2, SPTLC1, RPN1, SSBP1, SOS1, TPM3, HOOK2, DEFA1, LGALS3BP, SLC16A1, EPHA4, ALDH3A2, BPIFA1, RP9, MYH9, SHC1, HNRNPF, CBLB, SMR3B, FANCI, EIF2B4, ACTB, PLCG1, FLOT1, RPL38, PSMB4, MYL11, SKP1, DSP, DNAJA3, TGM1, AP1S2, TNPO2, PSMC6, TPP1, COG8, EGFR, CA6, HLA-DRA, VAPA, LEMD2, DDX3X, IPO8, DDX20, RPL23, HSPA1B, BLMH, MYH4, PSMB3, PDE4D, TELO2, CST2, ATAD3A, HBB, COG6, ATP5F1A, SLC25A11, DMBT1, SLC25A13, RCN1, HSPA9, RPA2, IPO7, ARHGEF5, KPRP, CFL1, CAD, TP63

Column: 41467_2017_2185_MOESM5_ESM.xlsx-Table_S3-Unnamed_3
Caption: gain a broader view of proteins that interacted with RanBP6, we affinity-purified RanBP6 from A4**3**  Supplementary Data 3
Genes (230): AIFM1, CTNNA1, SLC25A1, RPL17, RPL8, ACSL4, DNAJB11, IPO5, DHRS13, SLC25A6, FAAH, COPB1, TUBB6, JAK3, YTHDF2, SPTLC1, PTK7, HSD17B10, ERLIN2, STIM1, TOR4A, PSMC4, PGAM5, FAR1, PEX3, MAN1B1, VDAC3, SLC35E1, LMNB1, SPINT2, RER1, SCD5, SLC25A11, YME1L1, ALDH3B1, RPL14, ALG1, TUBA4A, C5orf15, LRPPRC, CALU, AXL, TMEM165, LDLR, RPS3A, HACD3, RPS4X, RPS6, HSD17B12, ATP1A1, SCD, TRIM29, RPS26, DHCR7, EGFR, RPS18, TUBB2B, ORMDL2, RPL12, TMEM43, MUL1, QSOX2, SSR1, PSMA4, ATP5F1C, RPS2, RCN1, PSMD14, ATP2C1, PCNA, SSR4, POMGNT1, CAND1, SLC25A5, RPS19, VMP1, TACSTD2, TUBA1B, RPS20, CNP, SLC25A10, TIMM50, RPS16, MYH1, SLC35B2, PSMC2, SF3B3, XPO1, PSMD1, RPL23A, TUBB4B, HLA-C, CKAP4, SLC25A13, PTPMT1, KPRP, AGK, CCDC47, TRABD, RPL13A, RPL18, TP63, SLC3A2, VAPA, HLA-G, LAS1L, DNAJA1, UXS1, PGD, PSMD13, PSMC3, RPLP2, SERPINH1, RPL23, SEC61A1, RABL3, RPS7, EMD, PSMA7, PSMC1, PSMB1, SLC25A18, MMP14, ACSL5, PHLDA1, RPL19, DPM1, RPL4, ESYT2, SLC25A3, UFD1, RPL15, PHLDA2, ABHD12, VDAC2, PSMB5, THEM6, UQCRC2, RPS9, TOR1AIP2, ARMCX3, SDF4, RPL27, RPS8, RARS2, RPS14, RPSA, RPL22, CDH3, DNAJB2, EARS2, PSMA2, FBL, RANGAP1, ATP5F1A, CYC1, RPL27A, ALDH3A2, SPANXB1, COPG1, PSMD3, TUBB, DNAJB6, AFG3L2, ATP2A2, RPL6, POF1B, RPL5, RPS25, IRAK1, TECR, TUBB4A, PSMC5, SPECC1L, SEC61B, MAGED2, VCP, RANBP6, HLA-B, PSMC6, SLC27A4, RPLP0, GALNT3, TMEM201, ATP5F1B, NUP93, ATAD3A, DNAJB12, SUCLA2, PSMB6, HAX1, CDK1, DNAJA2, SLC7A5, SEC13, RPL10A, DHRS7B, PSMB4, PSMA1, PSMD6, CHCHD3, PSMD11, PSMD7, SQOR, ZFPL1, PHGDH, PSMA6, SPTLC2, SLC25A22, GDAP1, HSPH1, PSMA5, PISD, FAF2, PSMA3, RPS5, GNL2, ISG15, RPL11, RPL13, RCN2, PHB2, FDFT1, TIMMDC1, PDXDC1, ATP5MK, RPL24, GNAS, CHP1, IMMT

Column: 41467_2017_2185_MOESM7_ESM.xlsx-Table_S5-Unnamed_3
Caption: the peptide was identified are indicated in the table. c Co-immunoprecipitation of EGFR and V**5**  Supplementary Data 5
Genes (83): CDK1, PSMB4, DNAJA2, PHB2, ATP5F1A, PSMD11, UQCRC2, FDFT1, PGAM5, DNAJA1, CYC1, KPRP, ATP5F1C, ATP5F1B, SLC3A2, PSMC3, RANBP6, SPTLC1, TUBB6, ARMCX3, SSR1, TMEM165, RPSA, ERLIN2, DPM1, PHGDH, ATAD3A, PSMA7, NUP93, IMMT, SLC25A1, XPO1, SLC7A5, PTPMT1, LMNB1, CALU, HSD17B12, EGFR, SDF4, RCN1, HSPH1, DNAJB12, TRIM29, TP63, PSMD13, SLC25A10, PGD, PSMA6, SEC61A1, POF1B, SLC25A5, PSMB6, TUBA1B, PSMC5, SLC25A13, SLC25A6, SQOR, SCD5, TUBB4B, ATP2A2, MYH1, PHLDA2, RPL11, TIMM50, IPO5, PSMD6, CHCHD3, TUBB, SLC25A3, TECR, ALDH3A2, SLC25A22, PSMA5, RCN2, RPL22, SLC25A11, PSMC2, ATP1A1, TUBA4A, SSR4, PSMC6, VAPA, AIFM1
